Paper: PMC13733372
Gene lists read by software from the paper's tables and supplementary files (Rummagene). Names were converted to human gene symbols, whatever the organism studied; row order is not kept.

Column: CTM2-16-e70874-s002.docx-0-Gene_name; CTM2-16-e70874-s003.docx-0-Gene_name
Genes (10): BRAT1, DCAF8, DDX39A, GBP5, GUF1, KRTCAP2, MCM3AP, SCO2, SMTN, SUDS3

Column: CTM2-16-e70874-s001.xlsx-Proteins-Gene_name
Genes (2434): A2M, A2ML1, AAAS, AAMP, AASDHPPT, ABCA3, ABCB7, ABCD3, ABCE1, ABCF1, ABHD10, ABHD14B, ABI1, ABRAXAS2, ABT1, ACACA, ACAD11, ACAD9, ACADSB, ACAP2, ACAT1, ACIN1, ACLY, ACO2, ACOT7, ACOT8, ACOT9, ACP1, ACSBG2, ACSF3, ACSL3, ACSL5, ACTB, ACTBL2, ACTC1, ACTL6A, ACTN1, ACTN4, ACTR10, ACTR1A, ACTR1B, ACTR2, ACTR3, ACTRT3, ADAMTS1, ADAR, ADD3, ADNP, ADRM1, ADSL, AFDN, AFG3L2, AGAP3, AGK, AGPAT4, AGPS, AGTPBP1, AHCY, AHCYL1, AHNAK, AHSA1, AIFM1, AIMP1, AIMP2, AIP, AK1, AK2, AKAP11, AKAP12, AKAP17A, AKAP8, AKAP8L, AKR1B1, AKR1C4, AKT2, ALB, ALDH18A1, ALDH1B1, ALDH1L1, ALDH1L2, ALDH2, ALDH3A2, ALDH7A1, ALDOA, ALDOC, ALG1, ALG13, ALG6, ALMS1, ALYREF, AMD1, AMOT, ANAPC1, ANAPC10, ANAPC13, ANAPC4, ANAPC7, ANK3, ANKFY1, ANKRD28, ANKRD30B, ANXA1, ANXA2, ANXA3, ANXA5, ANXA6, AP1G1, AP1M1, AP2A1, AP2B1, AP2M1, AP2S1, AP3B1, AP3B2, AP3D1, AP3M1, AP3S1, APBB1, API5, APMAP, APOA1, APOC3, APOE, APOH, APOO, APOOL, ARAF, ARCN1, ARF3, ARF4, ARF6, ARG1, ARHGAP21, ARHGAP22, ARHGAP42, ARHGDIA, ARHGEF10, ARHGEF2, ARL1, ARL3, ARL6IP4, ARL6IP5, ARL8B, ARMC6, ARMC8, ARPC1B, ARPC2, ARPC4, ARPC5, ARPC5L, ASCC1, ASCC2, ASCC3, ASH1L, ASNS, ASPH, ASS1, ATAD1, ATAD3A, ATAD3B, ATG101, ATG13, ATG3, ATL3, ATP12A, ATP1A1, ATP1B1, ATP1B3, ATP2A2, ATP2B1, ATP5F1A, ATP5F1B, ATP5F1C, ATP5F1D, ATP5IF1, ATP5MC1, ATP5ME, ATP5MF-PTCD1, ATP5MJ, ATP5MK, ATP5PB, ATP5PD, ATP5PF, ATP5PO, ATP6V1A, ATP6V1B2, ATP6V1F, ATP6V1G1, ATP6V1H, ATRIP, ATXN10, ATXN2, ATXN2L, ATXN7L3B, AUP1, AURKA, AURKB, AVEN, AZGP1, B3GAT3, BAG2, BAG6, BCAP31, BCAS2, BCCIP, BCL2L13, BCLAF1, BLMH, BLOC1S1, BLOC1S2, BMS1, BOLA1, BOLA2, BPNT1, BPTF, BRAT1, BRCA2, BRIX1, BRK1, BSG, BTAF1, BTF3, BUB1B, BUB3, BUD23, BYSL, BZW1, BZW2, C1QBP, C1orf35, C3, C3orf38, C5, C8orf33, CACYBP, CAD, CALD1, CALM3, CALR, CALU, CAMK2D, CAMK2G, CAMLG, CAMSAP3, CAND1, CANX, CAP1, CAP2, CAPN1, CAPN2, CAPNS1, CAPRIN1, CAPZA1, CAPZA2, CAPZB, CARM1, CARMIL1, CASP14, CBR1, CBS, CBX3, CC2D1A, CCAR1, CCAR2, CCDC184, CCDC47, CCDC6, CCDC88A, CCDC88C, CCNT1, CCT2, CCT3, CCT4, CCT5, CCT6A, CCT7, CCT8, CCZ1B, CD2AP, CD2BP2, CD47, CD81, CDC123, CDC23, CDC26, CDC27, CDC37, CDC42BPB, CDC42EP1, CDC45, CDC5L, CDC73, CDIPT, CDK1, CDK11A, CDK13, CDK2, CDK4, CDK5, CDK5RAP3, CDK9, CDKN2A, CDSN, CEBPZ, CELF1, CENPB, CENPM, CEP170, CEP350, CEP43, CEP55, CEP70, CEP85L, CEPT1, CERS2, CFAP20, CFL1, CFL2, CHAC2, CHAF1B, CHCHD4, CHD1L, CHD4, CHD9, CHEK1, CHERP, CHLSN, CHMP5, CHMP6, CHP1, CHTF18, CHUK, CIAO1, CIAO2B, CIP2A, CIRBP, CISD1, CISD2, CIT, CKAP2, CKAP4, CKAP5, CKB, CLASP2, CLCC1, CLIC1, CLIP1, CLN6, CLNS1A, CLPB, CLPP, CLPTM1L, CLPX, CLTA, CLTB, CLTC, CMAS, CMBL, CMSS1, CNBP, CNIH4, CNN3, CNOT1, CNOT11, CNOT2, CNOT7, CNOT8, CNOT9, CNP, COA3, COG4, COIL, COLGALT1, COMMD3-BMI1, COMT, COPA, COPB1, COPB2, COPE, COPG1, COPG2, COPRS, COPS2, COPS3, COPS4, COPS5, COPS6, COQ5, COQ8A, CORO1C, COTL1, COX15, COX17, COX4I1, COX5A, COX5B, COX6C, COX7A2, COX7B, COX7C, COXFA4, CPNE1, CPNE3, CPOX, CPSF1, CPSF2, CPSF3, CPSF6, CPSF7, CPVL, CRKL, CRNKL1, CRTAC1, CRYAB, CRYBG1, CRYBG3, CS, CSDE1, CSE1L, CSK, CSNK1A1, CSNK1E, CSNK2A1, CSNK2A2, CSNK2B, CSRP1, CSTB, CSTF1, CSTF2, CSTF3, CTBP1, CTBP2, CTNNA1, CTNND1, CTPS1, CTR9, CTSD, CTTN, CUL1, CUL2, CUL3, CUL4B, CUL5, CUL7, CWF19L1, CXXC1, CYB5A, CYB5B, CYB5R3, CYC1, CYCS, CYFIP1, CYP4X1, CYP51A1, CYRIB, DAD1, DAG1, DAP3, DARS1, DARS2, DBN1, DBR1, DBT, DCAF7, DCAF8, DCD, DCLK1, DCP1A, DCP2, DCTN1, DCTN2, DCTN3, DCTN4, DCTN5, DCTN6, DCTPP1, DCUN1D5, DCXR, DDAH1, DDB1, DDOST, DDX1, DDX17, DDX18, DDX19B, DDX20, DDX21, DDX23, DDX27, DDX28, DDX39A, DDX39B, DDX3X, DDX41, DDX46, DDX47, DDX5, DDX50, DDX54, DDX6, DEGS1, DEK, DENR, DERL1, DERPC, DHCR24, DHCR7, DHRS1, DHRS11, DHRS7, DHRS7B, DHX15, DHX30, DHX36, DHX57, DHX8, DHX9, DIABLO, DIAPH3, DICER1, DIMT1, DIS3, DKC1, DLAT, DLD, DLST, DNAAF10, DNAAF5, DNAH17, DNAJA1, DNAJA2, DNAJA3, DNAJB1, DNAJB11, DNAJB12, DNAJB6, DNAJC10, DNAJC11, DNAJC13, DNAJC7, DNAJC9, DNM1L, DNM2, DNPEP, DOCK4, DOCK7, DPF2, DPM1, DPY19L1, DPYSL2, DR1, DRG1, DSC1, DSC3, DSG1, DSG2, DSP, DSTN, DTWD2, DUSP3, DUT, DYNC1H1, DYNC1I2, DYNC1LI1, DYNC2I2, DYNC2LI1, DYNLL1, DYNLRB1, DYNLT1, E2F7, EAPP, EARS2, EBNA1BP2, EBP, ECH1, ECHDC1, ECHS1, ECPAS, EDC3, EDC4, EEA1, EEF1A1, EEF1A2, EEF1B2, EEF1D, EEF1E1, EEF1G, EEF2, EFTUD2, EHD1, EHD4, EHMT2, EI24, EIF1, EIF1AX, EIF2A, EIF2AK2, EIF2AK3, EIF2B1, EIF2B4, EIF2B5, EIF2S1, EIF2S2, EIF2S3, EIF3A, EIF3B, EIF3C, EIF3D, EIF3E, EIF3F, EIF3G, EIF3H, EIF3I, EIF3J, EIF3K, EIF3L, EIF3M, EIF4A1, EIF4A2, EIF4A3, EIF4B, EIF4E, EIF4E2, EIF4G1, EIF4G2, EIF4H, EIF5, EIF5A, EIF5B, EIF6, ELAVL1, ELMO2, ELOB, ELOC, ELP1, ELP2, ELP3, EMC1, EMC2, EMC8, EMD, EMG1, EML4, ENAH, ENO1, ENO2, ENO3, ENY2, EP300, EPB41, EPB41L1, EPB41L2, EPB41L3, EPHX1, EPRS1, EPS15, EPS15L1, ERAL1, ERC1, ERCC2, ERCC6L, ERGIC1, ERGIC2, ERH, ERLIN1, ERLIN2, ERP44, ERVK3-1, ESYT1, ESYT2, ETFB, EWSR1, EXOC1, EXOC2, EXOC3, EXOC4, EXOC7, EXOSC1, EXOSC10, EXOSC2, EXOSC3, EXOSC4, EXOSC7, EXOSC8, EXOSC9, EYA3, EZR, FAF2, FAM120A, FAM162A, FAM91A1, FANCD2, FANCI, FAR1, FARP1, FARP2, FARSA, FARSB, FASN, FASTKD2, FASTKD5, FAU, FBL, FBLL1, FBXO2, FBXO22, FEN1, FHL1, FHOD1, FIP1L1, FLG2, FLII, FLNA, FLNB, FLNC, FMR1, FN3KRP, FNDC1, FOXK1, FOXP4, FOXRED1, FRAS1, FRYL, FSCN1, FTCD, FTSJ3, FUBP1, FUBP3, FUS, G3BP1, G3BP2, G6PD, GADD45GIP1, GAL3ST3, GALK1, GALNT2, GANAB, GAPDH, GAPDHS, GAPVD1, GAR1, GARS1, GART, GATAD2A, GATAD2B, GBF1, GBP5, GCAT, GCLM, GCN1, GDI2, GEMIN2, GEMIN4, GEMIN5, GEMIN6, GET3, GET4, GFPT1, GHITM, GID4, GID8, GIGYF2, GJA1, GLG1, GLMN, GLO1, GLUD1, GLUL, GLYR1, GMDS, GMPPA, GMPPB, GMPS, GNA13, GNA14, GNAI2, GNAI3, GNAS, GNB1, GNB2, GNG12, GNL2, GNL3, GOLGA3, GOLGB1, GOSR1, GOT2, GPATCH11, GPD2, GPHN, GPI, GPS1, GPX4, GRB2, GRSF1, GRWD1, GSK3B, GSN, GSPT1, GSR, GSTK1, GSTM3, GSTM5, GSTP1, GTF2B, GTF2F1, GTF2F2, GTF2H2, GTF2I, GTF3C1, GTF3C2, GTF3C3, GTF3C5, GTPBP1, GTPBP2, GTPBP4, GTPBP6, GUF1, GULP1, GYG1, GYS1, H1-0, H1-10, H1-2, H2AC20, H2AC6, H2AZ2, H2BC18, H2BC21, H3-7, H3C15, H4C1, HACD2, HACD3, HACL2, HADHA, HADHB, HAL, HAT1, HAUS4, HAUS6, HAX1, HBA1, HBD, HBS1L, HCCS, HCFC1, HDAC1, HDAC2, HDGF, HDHD5, HDLBP, HDX, HEATR1, HECTD1, HELLS, HEXIM1, HIC2, HINT1, HIRIP3, HK1, HK2, HLA-A, HLA-C, HLTF, HM13, HMGB1, HMGB2, HMMR, HMOX2, HNRNPA0, HNRNPA1, HNRNPA2B1, HNRNPA3, HNRNPAB, HNRNPC, HNRNPD, HNRNPDL, HNRNPF, HNRNPH1, HNRNPH2, HNRNPH3, HNRNPK, HNRNPL, HNRNPLL, HNRNPM, HNRNPR, HNRNPU, HNRNPUL1, HNRNPUL2, HOMER1, HOMER2, HOOK1, HOOK2, HP1BP3, HPGD, HPRT1, HRNR, HSBP1, HSD17B10, HSD17B11, HSD17B12, HSD17B4, HSDL1, HSDL2, HSP90AA1, HSP90AB1, HSP90B1, HSPA14, HSPA1B, HSPA4, HSPA4L, HSPA5, HSPA8, HSPA9, HSPB1, HSPBP1, HSPD1, HSPE1, HSPE1-MOB4, HSPH1, HTATSF1, HTRA1, HTRA2, HTT, HUNK, HUWE1, HYCC1, HYOU1, IARS1, IDE, IDH1, IDH2, IDH3A, IDH3B, IDH3G, IFIT5, IFT27, IFT81, IGBP1, IGF2BP1, IGF2BP2, IGF2BP3, IGF2R, IK, IKBIP, IKBKG, IL6ST, ILF2, ILF3, ILK, ILKAP, IMMT, INA, INIP, INO80E, INPP5F, INTS3, INTS7, IPO11, IPO4, IPO5, IPO7, IPO8, IPO9, IQGAP1, IQGAP2, IRAK1, IRS4, ISOC2, IST1, ISYNA1, ITGB1, ITPA, IVNS1ABP, JAK1, JUN, JUP, KARS1, KAT14, KAT2A, KATNA1, KATNB1, KATNBL1, KCTD12, KCTD17, KCTD2, KCTD5, KDELR1, KDM1A, KEAP1, KHDRBS1, KHSRP, KIF11, KIF2A, KIF4A, KIF5B, KIFC1, KLC1, KLC2, KLK11, KNTC1, KPLCE, KPNA2, KPNA3, KPNA4, KPNA6, KPNB1, KPRP, KRI1, KRR1, KRT1, KRT10, KRT14, KRT16, KRT17, KRT18, KRT2, KRT5, KRT6A, KRT6B, KRT72, KRT77, KRT78, KRT8, KRT80, KRT9, KRTCAP2, KTN1, L3MBTL2, LACRT, LAMP1, LAMP2, LAMTOR1, LAMTOR2, LANCL1, LANCL2, LARP1, LARP4, LARP4B, LARP7, LARS1, LAS1L, LBR, LCN1, LDHA, LDHB, LETM1, LGALS1, LGALS3BP, LIMA1, LIN7C, LLGL1, LMAN1, LMAN2, LMNA, LMNB1, LMNB2, LMO7, LONP1, LPCAT1, LRBA, LRCH2, LRPPRC, LRRC40, LRRC47, LRRC59, LRRFIP1, LSG1, LSM1, LSM10, LSM11, LSM12, LSM14A, LSM14B, LSM2, LSM3, LSM4, LSM6, LSM7, LSM8, LTBP1, LTF, LTV1, LUC7L, LUC7L2, LUC7L3, LYAR, LYPLAL1, LYZ, MACF1, MACROH2A1, MAD2L1, MAEA, MAGED1, MAGED2, MAGOH, MAIP1, MAP1B, MAP1LC3A, MAP1S, MAP3K4, MAP3K5, MAP3K7, MAP4, MAP4K4, MAP7D1, MAP7D3, MAPK6, MAPKAPK5, MAPRE1, MAPRE2, MARCKS, MARK2, MARS1, MAT2A, MATR3, MAX, MAZ, MBD3, MBIP, MCCC2, MCM2, MCM3, MCM3AP, MCM4, MCM5, MCM6, MCM7, MCMBP, MCRIP1, MCTS1, MDH1, MDH2, MDN1, MED16, MED23, MEPCE, METTL13, MGA, MGAM2, MGST3, MIA3, MICOS10, MICOS13, MICU1, MIDEAS, MIEF1, MIF, MKLN1, MKRN2, MLEC, MMGT1, MMS19, MND1, MOB1B, MOB2, MOGS, MORF4L2, MOV10, MPC1, MPC2, MPDU1, MPHOSPH6, MRE11, MRI1, MRM3, MRPL1, MRPL10, MRPL11, MRPL13, MRPL14, MRPL15, MRPL16, MRPL17, MRPL18, MRPL19, MRPL21, MRPL22, MRPL24, MRPL27, MRPL28, MRPL3, MRPL30, MRPL33, MRPL35, MRPL37, MRPL38, MRPL39, MRPL4, MRPL40, MRPL41, MRPL42, MRPL43, MRPL44, MRPL45, MRPL46, MRPL47, MRPL48, MRPL49, MRPL50, MRPL51, MRPL53, MRPL55, MRPL57, MRPL58, MRPL9, MRPS10, MRPS11, MRPS14, MRPS15, MRPS16, MRPS17, MRPS18A, MRPS18B, MRPS2, MRPS21, MRPS22, MRPS23, MRPS24, MRPS25, MRPS26, MRPS27, MRPS28, MRPS30, MRPS31, MRPS34, MRPS35, MRPS5, MRPS6, MRPS7, MRPS9, MRTO4, MSH2, MSH6, MSI1, MSI2, MSMO1, MSN, MSTO1, MT-ATP6, MT-CO2, MT-ND2, MTA1, MTA2, MTCH2, MTDH, MTG1, MTHFD1, MTHFD1L, MTHFD2, MTMR1, MTOR, MTPAP, MTPN, MTR, MTREX, MTX1, MXRA7, MYBBP1A, MYCBP2, MYH10, MYH14, MYH9, MYL12B, MYL6, MYO1B, MYO1C, MYO1D, MYO5B, MYO6, MYO9B, MZT2B, NAA10, NAA25, NABP2, NACA, NAE1, NAMPT, NAP1L1, NAP1L4, NARS1, NASP, NAT10, NCAM1, NCAPD2, NCAPD3, NCAPG, NCAPG2, NCAPH, NCBP1, NCBP2, NCDN, NCKAP1, NCLN, NCSTN, NDUFA13, NDUFA5, NDUFA6, NDUFA8, NDUFAB1, NDUFAF3, NDUFAF4, NDUFB1, NDUFB10, NDUFB4, NDUFB9, NDUFS1, NDUFS2, NDUFS3, NDUFS7, NDUFS8, NEFM, NEK7, NEK9, NELFA, NELFB, NELFCD, NELFE, NEMF, NEMP1, NIPSNAP2, NISCH, NIT1, NKRF, NLRP2, NME1, NME1-NME2, NNT, NOB1, NOC2L, NOC3L, NOC4L, NOL6, NOL9, NOLC1, NOMO2, NONO, NOP14, NOP56, NOTCH2, NPEPPS, NPM1, NPM3, NPTN, NSDHL, NSF, NSUN2, NT5C2, NT5DC2, NTPCR, NUBP1, NUBP2, NUCLEOLIN, NUDC, NUDT11, NUDT16L1, NUDT21, NUDT5, NUP107, NUP133, NUP153, NUP155, NUP160, NUP188, NUP205, NUP210, NUP37, NUP43, NUP50, NUP62, NUP85, NUP93, NUP98, NXF1, OAT, OBI1, ODR4, OGA, OGDH, OGT, OLA1, OLR1, OPA1, ORC3, ORC5, OS9, OSBPL8, OSTC, OTUB1, OTUD4, OTULIN, OXA1L, P4HA1, P4HA2, P4HB, PA2G4, PABPC1, PABPC4, PABPC4L, PABPN1, PAF1, PAICS, PAIP1, PAIP2, PALLD, PANK4, PARK7, PARN, PARP1, PASK, PATJ, PATL1, PBDC1, PC, PCBP1, PCBP2, PCGF6, PCID2, PCK2, PCMT1, PCNA, PCNX1, PCYOX1, PDAP1, PDCD10, PDCD4, PDCD5, PDCD6, PDCD6IP, PDCL3, PDE4DIP, PDHA1, PDHB, PDIA3, PDIA4, PDIA6, PDK3, PDLIM4, PDLIM5, PDLIM7, PDRG1, PDS5A, PDS5B, PDXDC1, PDXK, PEA15, PEBP1, PEF1, PELO, PEPD, PES1, PEX19, PFAS, PFDN1, PFDN2, PFDN4, PFDN5, PFDN6, PFKFB2, PFKFB3, PFKL, PFKM, PFKP, PFN1, PFN2, PGAM1, PGAM5, PGD, PGK1, PGLS, PGM1, PGM3, PGRMC1, PGRMC2, PHAX, PHB1, PHB2, PHF5A, PHF6, PHF8, PHGDH, PHKA1, PHLDB2, PHPT1, PI4KA, PIGK, PIK3R4, PIP, PIP4K2A, PIP5K1A, PIP5K1C, PITHD1, PITPNB, PJA2, PKM, PKP1, PLA2G4E, PLAA, PLBD2, PLEC, PLIN3, PLOD1, PLRG1, PLS3, PNO1, PNPO, POGLUT3, POLA1, POLD1, POLD3, POLDIP2, POLDIP3, POLR1C, POLR1D, POLR1E, POLR2A, POLR2B, POLR2E, POLR2G, POLR2H, POLR2I, POLR2L, POLR3A, POLR3B, POLR3F, POLR3K, POLRMT, POP1, POP7, POR, PPA1, PPA2, PPAT, PPFIA1, PPHLN1, PPIA, PPIB, PPID, PPIH, PPIL1, PPIL4, PPM1B, PPM1D, PPM1G, PPME1, PPP1CA, PPP1CB, PPP1R10, PPP1R12A, PPP2CA, PPP2R1A, PPP2R1B, PPP2R2A, PPP2R5D, PPP3CA, PPP4C, PPP4R2, PPP4R3A, PPP6C, PPP6R1, PPP6R2, PPP6R3, PQBP1, PRDX1, PRDX2, PRDX3, PRDX4, PRDX5, PRDX6, PREB, PRIM1, PRKACA, PRKAG1, PRKAR1A, PRKAR2A, PRKCI, PRKCSH, PRKD2, PRKDC, PRKRA, PRMT1, PRMT5, PRORP, PRP4K, PRPF19, PRPF3, PRPF31, PRPF38A, PRPF4, PRPF40A, PRPF6, PRPF8, PRPS1, PRPS2, PRPSAP1, PRPSAP2, PRRC1, PRRC2A, PRRC2C, PRSS1, PRSS3, PSAT1, PSIP1, PSMA1, PSMA2, PSMA3, PSMA4, PSMA5, PSMA6, PSMA7, PSMB1, PSMB2, PSMB3, PSMB4, PSMB5, PSMB6, PSMB7, PSMC1, PSMC2, PSMC3, PSMC4, PSMC5, PSMC6, PSMD1, PSMD10, PSMD11, PSMD12, PSMD13, PSMD14, PSMD2, PSMD3, PSMD4, PSMD6, PSMD7, PSMD8, PSMD9, PSME1, PSME2, PSME3, PSMF1, PSMG3, PSPC1, PTBP1, PTBP2, PTCD3, PTDSS1, PTGES3, PTK2, PTMA, PTPMT1, PTPN1, PTPN11, PTPN13, PTRH2, PTS, PUF60, PUM1, PURA, PURB, PYCR1, PYCR2, PYCR3, PYGB, PYM1, QARS1, QKI, QPCTL, QPRT, RAB10, RAB11B, RAB13, RAB14, RAB18, RAB1A, RAB21, RAB2A, RAB39A, RAB3GAP2, RAB5A, RAB5C, RAB6B, RAB7A, RAB8A, RAB9A, RABGAP1, RABL3, RABL6, RAC3, RACK1, RAD21, RAD23B, RAD50, RALY, RAN, RANBP1, RANBP10, RANBP2, RANBP6, RANBP9, RANGAP1, RAP1B, RAP1GDS1, RAP2C, RARS1, RAVER1, RB1CC1, RBBP4, RBBP7, RBFOX2, RBM10, RBM14, RBM17, RBM22, RBM26, RBM3, RBM39, RBM4, RBM42, RBM5, RBM6, RBMX, RCC1, RCC2, RCL1, RCN1, RCN2, RDH10, RDH11, REEP5, RELA, RER1, RFC2, RFC3, RFC4, RFC5, RFLNB, RGPD3, RHOA, RIC8A, RIF1, RILPL2, RING1, RINT1, RIOK1, RIOK2, RIOX2, RMND5A, RNF113A, RNF126, RNF138, RNF2, RNF20, RNF40, RNH1, RO60, ROCK1, ROCK2, ROMO1, RPA1, RPA2, RPA3, RPAP3, RPL10, RPL10A, RPL11, RPL12, RPL13, RPL13A, RPL14, RPL15, RPL17, RPL18, RPL18A, RPL19, RPL21, RPL22, RPL22L1, RPL23, RPL23A, RPL24, RPL26, RPL26L1, RPL27, RPL27A, RPL28, RPL29, RPL3, RPL30, RPL31, RPL32, RPL34, RPL35, RPL35A, RPL36, RPL36A, RPL37, RPL37A, RPL38, RPL4, RPL5, RPL6, RPL7, RPL7A, RPL7L1, RPL8, RPL9, RPLP0, RPLP1, RPLP2, RPN1, RPN2, RPP30, RPP38, RPRD1A, RPS10, RPS11, RPS12, RPS13, RPS14, RPS15, RPS15A, RPS16, RPS18, RPS19, RPS2, RPS20, RPS21, RPS23, RPS24, RPS25, RPS26, RPS27, RPS27A, RPS27L, RPS28, RPS29, RPS3, RPS3A, RPS4X, RPS5, RPS6, RPS6KA3, RPS7, RPS8, RPS9, RPSA, RPTOR, RRAS, RRBP1, RRM1, RRP1, RRP12, RRP1B, RRP7A, RSBN1, RSL1D1, RSU1, RTCA, RTCB, RTF1, RTF2, RTL8B, RTN3, RTN4, RTRAF, RUFY1, RUVBL1, RUVBL2, S100A10, S100A11, S100A6, S100A7, S100A8, S100A9, SAAL1, SACM1L, SAE1, SAFB, SAMHD1, SAP30, SARS1, SARS2, SART1, SART3, SATB2, SBSN, SCAF8, SCAMP3, SCD, SCFD1, SCGB1D2, SCO2, SCPEP1, SCYL2, SDF2L1, SDF4, SDHA, SDHB, SEC11A, SEC13, SEC16A, SEC22B, SEC23A, SEC23IP, SEC31A, SEC61A1, SEC61B, SEC61G, SEC62, SEC63, SEH1L, SEL1L, SELENOF, SEPTIN11, SEPTIN2, SEPTIN7, SEPTIN8, SEPTIN9, SERBP1, SERPINB12, SERPINB4, SERPINH1, SET, SF1, SF3A1, SF3A2, SF3A3, SF3B1, SF3B2, SF3B3, SF3B4, SF3B5, SF3B6, SFPQ, SFXN1, SFXN4, SGF29, SGSM3, SGTA, SH3BGRL3, SH3GL1, SHC1, SHMT2, SIGMAR1, SIN3A, SKA1, SKIC2, SKIC8, SLAIN1, SLAIN2, SLC16A1, SLC1A5, SLC25A1, SLC25A11, SLC25A12, SLC25A13, SLC25A15, SLC25A20, SLC25A21, SLC25A22, SLC25A24, SLC25A3, SLC25A4, SLC25A5, SLC25A6, SLC27A4, SLC27A5, SLC30A7, SLC35A4, SLC39A14, SLC39A7, SLC3A2, SLC4A1AP, SLC4A2, SLC6A15, SLC7A5, SLIRP, SLITRK5, SLK, SLX9, SMAD3, SMARCA4, SMARCA5, SMARCAD1, SMARCC1, SMARCC2, SMARCE1, SMC1A, SMC2, SMC3, SMC4, SMC5, SMCHD1, SMN1, SMNDC1, SMPD4, SMTN, SMU1, SNAP29, SND1, SNRNP200, SNRNP27, SNRNP40, SNRNP70, SNRPA, SNRPA1, SNRPB, SNRPB2, SNRPC, SNRPD1, SNRPD2, SNRPD3, SNRPE, SNRPF, SNRPG, SNU13, SNW1, SNX2, SNX7, SOD1, SOD2, SPART, SPATA7, SPC25, SPCS2, SPCS3, SPIN1, SPIN2B, SPIN3, SPIN4, SPINDOC, SPTAN1, SPTBN1, SPTLC1, SPTLC2, SQSTM1, SREK1, SRM, SRP14, SRP19, SRP54, SRP68, SRP72, SRP9, SRPK1, SRPRA, SRPRB, SRRM1, SRRM2, SRRT, SRSF1, SRSF10, SRSF11, SRSF2, SRSF3, SRSF4, SRSF5, SRSF7, SRSF9, SSB, SSBP1, SSR1, SSR3, SSR4, SSRP1, ST13, STAG2, STARD3, STAT1, STAT3, STAU1, STIP1, STK26, STK38, STK38L, STK39, STK4, STMN1, STOM, STOML2, STRAP, STRN, STRN3, STRN4, STT3A, STUB1, STX12, SUB1, SUCLA2, SUCLG2, SUDS3, SUGP2, SUGT1, SUMO1, SUN2, SUPT16H, SUPT5H, SURF4, SYMPK, SYNCRIP, SYNGR2, SYNJ2BP, SYNRG, TAB1, TAB2, TAB3, TACC3, TADA2A, TADA2B, TADA3, TAF1, TAF12, TAF4, TAF5, TAF6, TAGLN, TAGLN2, TALDO1, TANC2, TARBP2, TARDBP, TARS1, TARS2, TASOR, TBC1D10B, TBC1D15, TBC1D4, TBCB, TBCD, TBL1X, TBL2, TBL3, TCAF1, TCERG1, TCOF1, TCP1, TECR, TELO2, TET1, TET2, TFAM, TFB1M, TFB2M, TFG, TFIP11, TFRC, TGM3, THOC2, THOC3, THRAP3, THUMPD3, TIMELESS, TIMM13, TIMM21, TIMM23, TIMM44, TIMM50, TIMM8A, TIPRL, TJP1, TJP2, TKT, TLCD3A, TLE3, TLK2, TLN1, TM9SF3, TMA16, TMA7, TMCC3, TMCO1, TMED10, TMED2, TMED4, TMED5, TMED7-TICAM2, TMED9, TMEM109, TMEM14C, TMEM160, TMEM165, TMEM209, TMEM263, TMEM33, TMEM43, TMOD3, TMPO, TMSB10, TMSB15B, TMSB4X, TMX1, TMX3, TNPO1, TNPO2, TNPO3, TNRC6B, TOE1, TOMM22, TOMM40, TOMM5, TOMM70, TOP1MT, TOP2A, TOR1AIP1, TOR1AIP2, TP53, TP53BP1, TP53RK, TPD52L2, TPI1, TPM1, TPM3, TPM4, TPP1, TPP2, TPR, TPT1, TRA2B, TRABD, TRAFD1, TRAM1, TRAP1, TRAPPC3, TRAPPC4, TRIM21, TRIM25, TRIM27, TRIM28, TRIM33, TRIP12, TRIP13, TRIP4, TRIP6, TRIR, TRMT10C, TRMT112, TRMT1L, TRMT2A, TRMT6, TSC22D4, TSLIG3A, TSLIG3B, TSN, TSPO, TSR1, TSTD2, TTC1, TTC27, TTC28, TTF2, TUBA1B, TUBA1C, TUBAL3, TUBB, TUBB2A, TUBB2B, TUBB3, TUBB4A, TUBB4B, TUBB6, TUBG1, TUBGCP2, TUBGCP3, TUBGCP4, TUFM, TUT7, TWF1, TXLNA, TXLNG, TXN, TXNDC12, TXNDC5, TXNL1, TXNL4A, TYK2, U2AF1, U2AF2, U2SURP, UBA1, UBA3, UBAC2, UBAP2L, UBE2A, UBE2F, UBE2G2, UBE2I, UBE2L3, UBE2N, UBE2O, UBE2Q2, UBE2S, UBE3C, UBL4A, UBQLN1, UBR4, UBR5, UBXN1, UBXN4, UCHL1, UCHL5, UCK2, UFC1, UFD1, UFL1, UFM1, UGDH, UGGT1, ULBP3, UMPS, UNC45A, UPF1, UPF2, UPF3B, UQCC5, UQCR10, UQCRB, UQCRC1, UQCRC2, UQCRFS1, UQCRQ, USO1, USP10, USP11, USP15, USP16, USP24, USP39, USP7, USP9X, UTP14A, UTRN, UXT, VAC14, VAMP2, VAPA, VAPB, VARS1, VAT1, VBP1, VCL, VCP, VDAC1, VDAC2, VDAC3, VIM, VIRMA, VMP1, VPS18, VPS29, VPS33A, VPS35, VPS4A, VPS4B, VPS50, VPS51, VPS53, VTN, VWA8, WAC, WAPL, WARS1, WASHC2A, WASHC3, WASHC4, WBP11, WDHD1, WDR1, WDR17, WDR18, WDR26, WDR3, WDR33, WDR48, WDR5, WDR6, WDR75, WDR77, WDR82, WIZ, WRNIP1, WTAP, XIAP, XPO1, XPO4, XPO5, XPO7, XPOT, XRCC5, XRCC6, XRN1, XRN2, YARS1, YBX1, YBX3, YIF1B, YIPF6, YME1L1, YPEL5, YTHDC1, YTHDF2, YTHDF3, YWHAB, YWHAE, YWHAG, YWHAH, YWHAQ, YWHAZ, YY1, ZBTB10, ZBTB24, ZBTB44, ZC3H11A, ZC3H15, ZC3H4, ZC3HAV1, ZDBF2, ZFP64, ZFPL1, ZNF207, ZNF326, ZNF391, ZNF598, ZNF629, ZNF638, ZNF66, ZNF804B, ZNG1B, ZNRD2, ZRANB2, ZSCAN20, ZW10, ZYX, ZZZ3
